Paper: PMC5632462
Source: Rummagene, which extracts columns of genes from supplementary tables. Genes are given as human symbols even where the study used another organism, and not in the table's order.

Column: IJG2017-5214806.nxml--miR-28-5p_target
Caption: deposited in miRTarBase (http://mirtarbase.mbc.nctu.edu.tw), in particular, the ones validated with the luciferase reporter assay (**Table 1**)  miR-28-5p targets validated with gene reporter assay according to miRTarBasep21MPLN4BP1OTUB1TEX-261MAPK1E2F6MAD2L1BAG1RAP1B
Genes (9): RAP1B MAPK1 OTUB1 TCEAL1 BAG1 MAD2L1 N4BP1 MPL E2F6
